Paper: PMC4516132
Source: Rummagene, which extracts columns of genes from supplementary tables. Genes are given as human symbols even where the study used another organism, and not in the table's order.

Column: v1.xml-Table_1-Gene_Symbol
Genes (56): ACO2 ACTB ACTBL2 AVP BASP1 CANX CFL1 DSC3 EIF3J EIF4B ENO2 GAL HMGA1 HNRNPK HSPA5 ISG15 KCNG2 KRT17 KRT2 KRT5 KRT79 LCN2 LRRFIP1 MARCKS MT1G OXT PARK7 PEBP1 PFN1 PGK1 PI3 PKM PPIA PTMA PTMS RPS27A RPS28 SCG2 SCG5 SDC4 SFN SH3BGRL3 SOD1 SUMO4 TMSB10 TPM2 TPM3 TRIM29 TUBA4A TXN UCHL1 VCP VGF WFDC2 YBX1 ZNF510
